Paper: PMC12492953
Source: Rummagene, which extracts columns of genes from supplementary tables. Genes are given as human symbols even where the study used another organism, and not in the table's order.

Column: fcell-13-1604575.nxml-TABLE_1-Gene
Genes (10): GPX4, FTH1, TFRC, SLC7A11, PTGS2, GLO1, HK2, HAGH, LDHD, ACSL4
